Paper: PMC6009666
Gene lists read by software from the paper's tables and supplementary files (Rummagene). Names were converted to human gene symbols, whatever the organism studied; row order is not kept.

Column: gky259.nxml--Gene
Caption: We surmised that cooperative FOXA**1**HLA-DRB1LSM8, ANKRD7FBN1RAD51BESR1KANSL1, MAPTSGCDZBTB10LCORLSLCO1B1HCLS1SNAR-I, GMNCLHFPL3SORCS1ZFHX4
Genes (12): ESR1, FBN1, HCLS1, HLA-DRB1, LCORL, LHFPL3, RAD51B, SGCD, SLCO1B1, SORCS1, ZBTB10, ZFHX4
